Paper: PMC6048451
Source: Rummagene, which extracts columns of genes from supplementary tables. Genes are given as human symbols even where the study used another organism, and not in the table's order.

Column: fgene-09-00228.nxml--Consensus; fgene-09-00228.nxml--EC
Caption: central or connected genes in the BRAF− cell lines were RAF1 and HRAS (Figures **5**)  Assessing significant nodes by degree centrality parametersARAFHRASRASSF2, RGL2NTF3CCDC88A, CNKSR1CCDC88ARAP2CBCAP29TFPI, BCAP29
Genes (6): BCAP29, NTF3, RAP2C, CCDC88A, ARAF, HRAS

Column: fgene-09-00228.nxml--DC
Genes (6): RAP2C, CCDC88A, NTF3, TFPI, HRAS, ARAF

Column: fgene-09-00228.nxml--BW
Genes (5): BCAP29, ARAF, CNKSR1, RHEBL1, NTF3

Column: fgene-09-00228.nxml--CL
Genes (6): RHEBL1, NTF3, CSTF3, RAP2C, CNKSR1, TFPI
